Paper: PMC11395386
Source: Rummagene, which extracts columns of genes from supplementary tables. Genes are given as human symbols even where the study used another organism, and not in the table's order.

Column: PJMS-40-1638.nxml-Table-II_b-Unnamed_0
Genes (8): CLN8, PPT1, CLN5, TPP1, CLN3, CTSD, CLN6, MFSD8
